Source: Rummagene, which extracts columns of genes from supplementary tables. Genes are given as human symbols even where the study used another organism, and not in the table's order.

Genes (422): ABCA8, ABTB2, ACSL5, ACTL6B, ACVR1C, ADAM22, ADAMTS1, ADAMTS10, ADAMTSL2, ADGRA2, ADPGK, AIG1, ALKAL2, ALKBH2, AMDHD1, AMOT, ANGPTL7, ANKFY1, ANKRD65, ANXA5, AOPEP, APCS, APOL1, ARHGAP29, ARL14EP, ARLN, ARPC5L, ASAP2, ASB11, ASGR1, ASIP, ASTE1, ATL1, ATP5IF1, ATP6V1G3, ATXN3, AWAT1, B4GALNT2, BBS1, BCAP29, BCKDK, BCL2, BCR, BEST1, BET1, BPNT2, BRD7, C16orf78, C1QTNF12, C4orf17, C4orf33, C9orf57, CAP2, CARF, CARHSP1, CAV1, CCDC77, CCL24, CCN4, CCNI, CCR6, CD200R1, CD37, CDCA3, CDCP2, CEP290, CERS4, CFAP276, CFAP43, CFAP58, CHM, CHRD, CLCN3, CLDN16, CLK2, COMMD2, COMP, COQ6, COX17, COX18, COXFA4L3, CTRB2, CYSTM1, DCHS2, DDHD1, DHRS13, DHX58, DIO1, DLEU7, DMAC2L, DNAJB7, DNMT1, DNPH1, DOCK3, DOCK5, DOK1, DPYSL2, DUSP19, DYM, E2F7, EBLN2, ECI2, EDC4, EDNRB, ELMOD1, EMCN, EPHB1, ERICH2, ERMARD, ERMP1, ERN1, ERP29, ESYT3, EVI2A, EVX1, EXOC2, FABP6, FAM111A, FAM186B, FAM229A, FERMT3, FGFBP2, FTMT, FTO, FUBP1, FUT1, GALNT10, GALNT11, GALNTL6, GATM, GCNA, GDI1, GDPD4, GKN1, GNG4, GNLY, GOT1L1, GPBP1, GPR174, GPRC5D, GRIK1, GRIP1, GRP, GRTP1, HDAC8, HDHD3, HHIP, HLA-DOA, HOXC6, HRK, HYI, IAH1, IGDCC3, IL24, IL36G, INS, IP6K3, ITCH, KCNG3, KCNU1, KCTD16, KIAA0319L, KIF1C, KIF27, KIF3A, KLF13, KLHDC9, KLHL40, KPRP, KRCC1, KRT13, KRT81, KRTAP13-3, L3HYPDH, LATS2, LCOR, LEF1, LHX8, LHX9, LIMD2, LIMK2, LMBRD2, LONRF2, LRFN5, LRGUK, LRRC47, LRRC58, LRRTM2, LY6G6C, LY6H, LYN, LYPD5, MADCAM1, MAGEA10, MAGEB1, MAGEB5, MAGEB6, MALSU1, MAN1A1, MAP3K21, MAPK7, MARCHF5, MARCHF6, MCMDC2, MED10, MTFR2, MVP, MYL6, MYLK2, NAALADL2, NAT2, NAV2, NEK6, NFE2, NIBAN2, NIPSNAP3B, NNT, NOTCH3, NPM2, NPY1R, NRGN, NSFL1C, OR10D3, OR13D1, OR1A1, OR1K1, OR1N1, OR2L13, OR2V1, OR51D1, OR51I1, OR5B2, OR5K4, OR7A5, ORAI1, ORMDL1, OTUB2, OXGR1, PAN2, PATL1, PCDHGA11, PCP4, PCYT1B, PDE9A, PDLIM4, PDS5B, PEPD, PFDN4, PFKFB3, PGBDF, PGF, PHKA1, PIGB, PIGL, PIGW, PKDCC, PLA2G2A, PLA2G4E, PLEKHS1, PNMA5, POU4F3, POU5F2, PPDPFL, PRAMEF2, PRH2, PRKCH, PRLR, PROC, PROKR2, PRR27, PRRC1, PRSS3, PRSS55, PRXL2C, PSMB10, PTH2R, PTPN12, PTPRJ, PXYLP1, PYCR3, PYGO2, QTMAN, R3HDML, RABIF, RASAL3, RASGEF1C, RASGRP4, RBBP8NL, RBL1, RBM45, RBPMS, RCAN2, RCCD1, RELL2, RELN, REXO4, RIMS3, RNF144B, RNF222, RNF43, ROCK2, ROR1, RORA, RPRD1A, RSPH3, S1PR3, SAC3D1, SACK1C, SAMD10, SAMD3, SAT2, SCIMP, SCMH1, SCML2, SCN7A, SELENOK, SENP1, SENP5, SERPINA3, SERPINB9, SFPQ, SGTA, SHISA7, SLC10A7, SLC1A6, SLC26A3, SLC26A7, SLC37A2, SLC45A4, SLC6A13, SLCO6A1, SLFN13, SMAD1, SMAD4, SNAPIN, SORCS2, SORL1, SOS1, SOWAHB, SPATA16, SPATA31G1, SPATA46, SPEF2, SPINK1, SPMIP6, SPMIP9, SQOR, SRM, STAU1, STK11IP, STXBP1, SYF2, TAAR2, TAS2R10, TAS2R14, TBC1D1, TBC1D7, TBC1D9B, TBL1XR1, TCERG1L, TCHHL1, TLN1, TMBIM4, TMEM121, TMEM126B, TMEM165, TMEM252, TMEM63B, TMPPE, TMPRSS3, TNFRSF17, TNRC6A, TP53, TPBG, TRAP1, TRIM59, TSLIG2, TTC32, TTC7B, TWSG1, UBL4A, UNC13A, UNC13C, UPK1A, UQCRC1, URI1, USP32, USP4, USP9X, VCF2, VEGFB, VPS41, VRK2, VSX2, VWA5B2, WFS1, YAP1, YPEL5, ZBED6, ZBTB37, ZBTB7A, ZC3H12C, ZCCHC4, ZFP36L2, ZIM2, ZMAT1, ZNF121, ZNF124, ZNF197, ZNF225, ZNF281, ZNF391, ZNF425, ZNF445, ZNF587B, ZNF589, ZNF620, ZNF784, ZP4, ZXDC, ZYG11B, ZZZ3
Column: ADVS-13-e15042-s001.xlsx-D_Selected_hits_invasion-id

Genes (490): AADACL2, ABCC9, ABCD4, ACTA2, ADAM17, ADAMTS13, ADAMTSL4, ADGRV1, ADNP, ADRA2A, AEN, AFF4, AGBL4, AKAP3, ALKBH2, ALS2, AMN1, ANAPC13, ANAPC16, ANKK1, ANKRD1, ANXA6, APLP2, APOBEC3A, APTX, ARFGAP3, ARHGAP35, ARHGAP45, ARHGEF38, ARID5B, ARK2C, ARMC10, ASH1L, ATAD5, ATG4D, ATP4B, ATP6V1C2, ATXN7, ATXN7L3, B4GALNT2, BABAM1, BAG6, BCAT1, BCL2L12, BCL7C, BHLHE41, BLOC1S6, BMX, BRD4, BRIP1, BTNL9, C10orf90, C16orf90, C19orf25, C21orf58, C22orf42, C7, C8B, C8orf33, C9orf43, C9orf57, CA1, CACNA1B, CACNG4, CAPN15, CAPRIN1, CARD8, CARM1, CASP2, CASP3, CBX6, CCDC167, CCM2L, CCT6B, CD2AP, CDC20B, CEACAM3, CELF2, CELF4, CELSR2, CEP57, CEP85, CERS6, CETN1, CGGBP1, CHERP, CHORDC1, CHRNA1, CHURC1, CIMIP2A, CISH, CLDN6, CLOCK, CLPB, CLPX, CNKSR3, COMMD4, COPS3, CPNE1, CPS1, CPXM1, CRCT1, CREM, CRHR2, CRIP1, CRTC1, CRYGS, CSGALNACT1, CSNK2A2, CSTF2, CTCF, CTNNA2, CXCR2, CYBC1, DBH, DBI, DCBLD1, DEFB119, DIMT1, DIO3, DLGAP4, DMAP1, DNAI2, DNMT1, DOK1, DPEP1, DPP8, DRD3, DSG3, DUSP15, DUSP22, EAF1, EEF1A2, EFCAB7, EFNA4, EGLN2, EIF2S3, ELAPOR1, EML1, ENTREP1, ERI2, ESS2, EXTL3, F2RL3, F5, FAM170B, FAM219A, FAM47E-STBD1, FBXO41, FCER1G, FEM1A, FGF12, FGF14, FGF7, FIBCD1, FNDC3B, FOLR3, FREY1, FSD2, FSHB, FXR2, FZD10, G3BP1, GABARAPL2, GALE, GATC, GCKR, GEMIN5, GFOD1, GFRA4, GID8, GIMAP2, GLDN, GLT6D1, GLT8D2, GNB5, GNPNAT1, GPATCH4, GPC6, GPR151, GPR62, GPR68, GRM2, GSDMA, GSR, GUCA2B, H2AP, H2AZ1, H3C12, HAND2, HBP1, HDAC2, HDX, HEATR5B, HERPUD2, HIPK4, HJV, HOXA5, HOXA9, HOXC4, HOXC5, HPS4, HS6ST1, HSD11B2, HSD3B1, ICA1, IFI30, IFT140, IL17RB, IL17RC, IL1A, IL1B, INSIG2, INSYN2B, INTS15, IPMK, IQCJ, ISL2, ITPK1, JOSD2, KAT5, KBTBD12, KCNK6, KDELR2, KIF13A, KIF26B, KIFAP3, KLHL14, KLHL2, KRT75, KRT79, LCE3C, LEUTX, LHX4, LRAT, LRP6, LRRC10, LRRC17, LRRC41, LRRC8C, LURAP1, MAGI1, MAP3K4, MBOAT1, MDH2, MED21, MED9, MERTK, MEX3A, MIOS, MMD, MMUT, MORN4, MOV10L1, MPDZ, MPIG6B, MRGPRG, MRPL42, MTR, MTRFR, MYBPHL, MYLK2, MYO18A, MYO1H, MYO5C, MYO9B, N4BP2, NANOGNB, NDUFA11, NDUFA6, NDUFA8, NDUFAF4, NEDD4L, NEIL1, NEK10, NEK4, NEUROD2, NKX3-1, NLRP1, NME3, NME9, NMUR1, NOCT, NOSIP, NPBWR1, NR1H4, NR2C1, OAZ1, OAZ3, ODAM, OGT, OLIG1, OPCML, OPRD1, OR10X1, OR5J2, OR6N1, OR8U3, OTUD5, PAAF1, PABPC1, PACS2, PANK2, PAQR5, PARP12, PDLIM2, PDLIM7, PFKL, PGGT1B, PHF14, PHF20L1, PHYHIPL, PIGL, PIWIL3, PLAAT4, PLEK, PLXND1, PNLIPRP1, PNPLA2, POLM, POLR2I, PPARGC1B, PPIB, PPM1K, PPP1R10, PPP1R1A, PPP1R2, PPP1R27, PRG3, PRMT9, PRPF39, PRSS35, PSMF1, PSMG1, PSMG2, PTGER4, PTPRC, QRFPR, RAB19, RAB20, RAB27B, RAP2B, RASL10A, RBAK, RBCK1, RCAN2, RCOR2, RFK, RHBDL2, RHOT1, RINL, RIOK3, RIPK3, RLIM, RMP64, RNF11, RNF168, RPS6KC1, RSAD2, RSPO3, RSRC1, RUBCN, S1PR2, SAMD9L, SBK2, SCGB1C1, SCYL1, SEC13, SEC24D, SEMA5A, SERF2, SERINC3, SERPINH1, SERTAD3, SFI1, SFRP2, SGPP1, SHISAL1, SHLD2, SIGLEC5, SKA1, SKIC8, SLC10A1, SLC16A1, SLC20A1, SLC22A8, SLC26A6, SLC29A2, SLC2A6, SLC38A10, SLC6A20, SMARCA4, SMARCD1, SMARCD3, SMG1, SMIM14, SMIM29, SMPD2, SNRPB2, SNTB1, SNX32, SOX17, SP2, SPACDR, SPECC1, SRRT, STAMBP, STARD9, STAT5A, STAU2, STEAP2, STK33, STOML3, SYNJ2, SYNPO2L, SYT12, SYT4, SZRD1, TADA2A, TAF13, TATDN3, TBKBP1, TDO2, TEN1, TERF2, TEX26, TFRC, THEM6, TIGD5, TIMM9, TLX1, TMCC3, TMEM101, TMEM190, TMEM220, TMEM258, TMEM41B, TMEM54, TMEM87B, TMEM91, TNNC2, TOMM40, TPT1, TRIB2, TRIP11, TRMT2A, TRMU, TSPAN18, TSPAN31, TSTD1, TTK, TXNDC9, UBASH3A, UBE2O, UBN1, UGP2, UQCC1, USE1, USP2, USP3, USP4, USP5, VASP, VMO1, VPS26C, VPS54, VWC2, WBP4, WDR31, WFIKKN2, XKR3, XKR6, XPO6, ZBTB20, ZBTB5, ZCCHC10, ZDHHC5, ZFP36L1, ZFYVE1, ZFYVE19, ZMYND12, ZNF235, ZNF318, ZNF57, ZNF624, ZNF789, ZNF821, ZNF841, ZSCAN16, ZSCAN20
Column: ADVS-13-e15042-s001.xlsx-E_Selected_hits_fitness_D7-id

Genes (659): AAAS, ABCB7, ABCG5, ABHD6, ABHD8, ABRAXAS1, ACER1, ACKR1, ACOT13, ACOT7, ACOXL, ACP2, ADAMTS14, ADCK5, ADH5, AEBP2, AFF4, AGK, AKR1D1, ALDH1A1, ALK, ALOX15B, ALYREF, AMN, AMOT, ANKRD31, AOC2, APBB2, APLP2, APOBEC3A, APOO, ARF4, ARHGAP45, ARHGEF10, ARHGEF15, ARID1B, ARID5B, ARIH2, ARL6IP5, ARLN, ARPP19, ASB10, ASH1L, ASH2L, ATAD5, ATG13, ATN1, ATP1A2, ATPAF2, ATXN2L, BABAM1, BACH1, BAG2, BAX, BBS2, BCCIP, BCL2L12, BCL7C, BEST2, BET1, BLTP2, BOD1L1, BPIFB2, BTBD1, C10orf90, C11orf86, C16orf90, C19orf25, C19orf81, C1QL2, C22orf42, C2CD4D, C2orf66, C8orf76, CACFD1, CADPS2, CAMTA1, CAPRIN1, CAPRIN2, CARD8, CASK, CASQ1, CAST, CBLN2, CCDC116, CCDC175, CCDC184, CCDC59, CCDC73, CCDC80, CCDC83, CCDC88B, CCHCR1, CCL5, CCR1, CD109, CD300LB, CD72, CDC73, CDK12, CDSN, CEACAM19, CEP85, CETN1, CFAP61, CFLAR, CHMP1A, CHORDC1, CHRM3, CHRNB4, CHURC1, CIMIP1, CISH, CKM, CLCA4, CLDN10, CLEC4G, CLPTM1L, CLSTN1, CLTC, CMTM4, CNIH3, CNTNAP2, COG3, COL18A1, COL1A2, COL21A1, COPS3, COPS9, COQ10A, COQ6, COX15, COX7B2, CPA1, CPM, CPN1, CPNE1, CPT1C, CPXM1, CRLF1, CRTAC1, CRTC2, CRYL1, CSF3R, CXCL13, CYB561D2, CYB5R4, CYP2J2, CYTH2, CYTH4, DAG1, DAGLA, DAPK3, DCAF6, DCP2, DCTPP1, DENND5A, DERL2, DGKA, DGKD, DHRS7C, DHRS9, DLK1, DMAP1, DNAI2, DNAJC5, DOC2A, DOK5, DOP1A, DPH2, DPP8, DRC3, DTX1, DUSP4, E2F3, EAPP, EBP, EDIL3, EEF1A2, EIF2B3, EIF2S3, EMC6, EML1, EML2, EML3, ENPP1, ENTPD4, EPHA3, ERI2, ERMN, ETV5, EVI5, EXD1, F13B, F7, FABP2, FAM169A, FAM170B, FAM184B, FAM186B, FAM81B, FAM9A, FARP1, FBXL8, FBXO46, FEZ2, FEZF2, FGF12, FGF13, FGF7, FGFR1, FOXJ3, FPGS, FRMD3, FSHB, FUCA1, FZD1, FZD10, GABARAPL1, GABRE, GAL3ST4, GALNT12, GALNT16, GALNT17, GALNT3, GARIN1A, GAS2L1, GEMIN2, GINM1, GIPC1, GIT1, GJA4, GMPR2, GNG2, GNG4, GPATCH4, GPR39, GPT, GRM8, GRN, GSR, HBP1, HDX, HECTD1, HEPACAM, HHIP, HIF1AN, HIGD2B, HIPK4, HJURP, HMBOX1, HNRNPH2, HOATZ, HOMER3, HOXA1, HOXA3, HOXA5, HOXA9, HPCAL4, HSD17B11, HSP90AB1, IDE, IER3, IFNE, IFNL1, IL12RB1, IL13RA2, IL33, INAVA, INO80, INO80E, INS, INSIG2, INTS6L, IPMK, IQCF5, IRAG1, IRF9, ITGB2, ITIH1, ITPK1, JOSD2, KCNC1, KCND3, KCNMB2, KCNU1, KCTD11, KCTD3, KDELR2, KDM4C, KDR, KIAA0232, KIAA0408, KIAA1671, KIF1A, KIF3A, KLF16, KLHL28, KLHL33, KLHL42, KNTC1, KPNA4, KRT14, KRT23, KRT33A, KRTAP26-1, KRTAP29-1, LACC1, LBX2, LCN8, LDHB, LETMD1, LGALS4, LGR5, LIN28B, LMX1A, LRP4, LRRC10, LRRC38, LSG1, LUC7L, LUZP1, LUZP4, LYRM7, LYSMD3, LZTFL1, LZTS3, MAGEA10, MAGI3, MAP3K4, MAP4K4, MAP4K5, MARCO, MARF1, MAST1, MBLAC2, MC1R, MCM4, MCOLN1, MDGA1, MECP2, MED1, MEDAG, MFSD12, MMADHC, MMP1, MMP28, MMUT, MRGPRG, MS4A15, MSS51, MTA3, MTOR, MYH9, MYL9, NAA11, NASP, NBEAL2, NBPF3, NCOA6, NDFIP2, NDUFA5, NDUFAF8, NDUFB7, NECTIN4, NEURL1B, NMB, NONO, NOPCHAP1, NOSIP, NOTCH1, NR2C1, NRAP, NSUN4, NTSR1, NUBPL, NUDT15, NUP88, ODF4, OGFRL1, OPTC, OR1J4, OR2T6, OR4D5, OR5J2, OR8J3, OSTF1, OTOR, OTUD7A, OTX2, PABIR2, PAFAH1B3, PALLD, PAQR8, PCCA, PCDHGB1, PDE8B, PEPD, PERM1, PEX13, PEX6, PGBDF, PGR, PHC1, PHF20L1, PHLDA2, PHYHIPL, PIH1D1, PILRA, PIN4, PIWIL3, PKP2, PLEKHA4, PLEKHG2, PLK4, PLPP1, PLPPR4, PLXDC2, PLXNB3, PNISR, PNLIPRP1, PNMA3, POFUT2, POMT2, POP4, PPM1K, PPP1R10, PPP1R16A, PPP1R3D, PPP2R5C, PPP6R1, PPY, PRIMPOL, PRKCZ, PRMT9, PRPH2, PRR14L, PRR9, PRSS16, PRSS35, PRTG, PSMC3IP, PSMD10, PTOV1, PTPN2, PTPRC, PZP, QRFPR, QRICH2, QTRT2, RAB19, RAB20, RAI2, RALB, RASGRP4, RB1CC1, RBAK, RBM38, RBM39, RBM5, RBP2, RBP5, RCE1, RCOR2, RETREG3, RFK, RHBDD3, RHNO1, RHOC, RIMBP2, RIMKLB, RMC1, RNF11, RNF114, RNF24, RNF5, ROBO1, RPA4, RPRD1A, RTKN2, RWDD3, S100A6, SAMD13, SAXO6, SCAPER, SCARF2, SCCPDH, SCT, SDHAF4, SELENOF, SEMA5A, SERINC5, SERPINE1, SESN2, SETD3, SEZ6L2, SFTA2, SFXN4, SGPL1, SH3BP5L, SH3GLB2, SH3YL1, SHARPIN, SHROOM1, SIL1, SIRPB1, SKIC2, SLC17A7, SLC25A3, SLC27A2, SLC29A2, SLC2A12, SLC35D1, SLC38A10, SLC39A14, SLC39A9, SLC4A5, SLC4A9, SLC6A20, SLC71A1, SLFN11, SMAD7, SMARCA4, SMARCC2, SMC1B, SMURF2, SNAPC5, SOCS4, SORT1, SOX18, SP2, SPACA9, SPATA21, SPMIP9, SPRED2, SPRY2, SRA1, SRD5A1, SRSF10, STAC2, STAMBPL1, STARD5, STOML3, STRBP, STRIP1, SUMF1, SUPT20H, SURF2, SYT11, TADA1, TAF1C, TAF1D, TAGLN2, TAPBPL, TASOR2, TATDN3, TBC1D32, TCAIM, TCEAL5, TECPR1, TEKT4, TEKTL1, TENT5C, TET3, TEX26, TGIF2, THAP11, THEM6, THSD4, TIPE2, TIPRL, TM9SF3, TMEM108, TMEM115, TMEM141, TMEM151A, TMEM190, TMEM200B, TMEM219, TMEM221, TMEM230, TMEM233, TMT1A, TMTC1, TNFAIP3, TNS4, TOPORS, TPPP, TPRA1, TRAK2, TRIM35, TRIP11, TRMT112, TRMU, TSC1, TSPAN18, TTC9B, TTF2, TTLL7, TTYH2, TUBB6, TUBD1, TYR, TYW3, UBE2C, UBE2F, UBE3C, UBN1, UBR4, UCHL5, UGT2A3, UNC119, UQCR10, UQCRC2, USE1, USP16, USP39, USP4, USP54, UTRN, VCF1, VPS26C, VPS37D, VWCE, WDFY4, WDR20, WDR31, WDR45, WDR7, WDR83OS, WFDC2, XKR3, XPO6, YEATS2, YOD1, YTHDC2, YY1AP1, ZBTB5, ZBTB9, ZC3H4, ZCRB1, ZDHHC9, ZFYVE19, ZHX1, ZHX3, ZNF10, ZNF148, ZNF22, ZNF382, ZNF398, ZNF48, ZNF512B, ZNF541, ZNF57, ZNF655, ZNF696, ZNF770, ZNF789, ZNF8
Column: ADVS-13-e15042-s001.xlsx-F_Selected_hits_fitness_D14-id

Paper: PMC12884770
